Gene lists read by software from the paper's tables and supplementary files (Rummagene). Names were converted to human gene symbols, whatever the organism studied; row order is not kept.

Genes (98): SLC71A1, THADA, DUOXA1, ADIPOR2, PMS2, TEC, MYO1D, DMD, ZMIZ2, KCNK6, FLOT2, RAP1GAP, MYL9, PKD1, LHX8, SEC14L2, KATNB1, TMBIM6, GPR139, BIN1, TANC1, ATR, YEATS2, RRP8, TMPRSS9, GRIP2, PDE1C, NUMB, SLC35B4, RBMS3, FEM1C, MEF2A, TMTC2, NHS, NPR1, SNX27, CCDC102A, NBEA, FMN2, PAH, MCU, MARS2, COL13A1, LYL1, DMXL2, EML1, U2SURP, PDCD11, PTOV1, ORC3, CDC14A, LAMC1, XRCC6, SLC35D1, CPM, HMGCR, EIF5B, METTL15, AGAP3, ADAM10, FGFR1OP2, PPIP5K2, CDT1, FGGY, PAQR4, RFT1, COQ4, SLC9B2, BICRAL, IFT140, PLEKHA6, CHRNA7, MTHFD1, NPAS4, KCNC1, TRIM67, COG8, UBR5, TDRD7, CUX1, FBXL20, RAP1A, ERCC5, POLR3GL, ANO8, PHACTR2, PHF5A, SKI, ABCC9, DOCK3, NTM, NAXE, LRP4, NFYC, PPIG, AASDH, POLE3, KCNH8
Column: pone.0034745.s007.xls-Sheet1-Unnamed_6
Caption: MSB (Figure 5A). Three of these genes (CG11873, Grip and rg) have human homologs (**Table S7**)  Candidate genes with human homologs and their role in complex disease.(XLS)  Click here for additional data file

Paper: PMC3319608
